Paper: PMC6884058
Gene lists read by software from the paper's tables and supplementary files (Rummagene). Names were converted to human gene symbols, whatever the organism studied; row order is not kept.

Column: Table_1.xlsx-all_targets-Unnamed_1
Caption: ingredients with experimental target evidence from literatures were retrieved from databases and summarized into **Supplementary Table 1**  The detailed results of targets and ingredients  Click here for additional data file
Genes (292): AANAT ABCC2 ACE ACHE ACTA2 AHR AHSA1 AKR1C1 AKR1C3 AKT1 AKTIP ALB ALOX5 AOC3 APAF1 APOA1 APOB AQP1 AQP4 ATM ATMIN ATP1A1 ATP5F1B BACE1 BAX BCL2 BGLAP BIRC3 BMP2 BTK C1R CACNA1C CASP1 CASP3 CASP7 CASP8 CASP9 CAT CAV1 CCL11 CCL2 CCL4 CCNB1 CCND1 CCND3 CD36 CD40LG CD86 CDC25A CDC25C CDCP1 CDK2 CDK4 CDKN1A CEBPA CES1 CHAT CNR1 COL1A1 COL1A2 COL4A2 COL7A1 COMT CRAT CRH CSF2 CTNNA1 CTNNB1 CTSD CUTA CXCL8 CYBRD1 CYCS CYP11B2 CYP17A1 CYP19A1 CYP1A1 CYP1A2 CYP1B1 CYP2E1 CYP3A4 DCT DDIT3 DLG4 DNTT EDN1 EGF EIF2A EIF2S1 EIF3A EIF6 EPHX1 ESR1 ESR2 F3 FAS FASLG FASN FLT1 FLT4 FOS FUS FYN GAA GAD1 GAD2 GAP43 GATA3 GBA2 GCG GFAP GH1 GJA1 GLIPR2 GLP1R GNS GPT GPT2 GSTM1 GSTM2 GSTP1 GUSB HAS2 HERC5 HEY1 HMGB1 HMOX1 HP HS3ST3A1 HSD11B1 HSD11B2 HSPA5 IBSP ICAM1 IFNB1 IGF2 IGFBP1 IKBKB IL10 IL13 IL1A IL1B IL2 IL4 IL5 IL6 INSR ISYNA1 ITGAM JAK1 JUN JUP KDR KIT L1CAM LCAT LCT LIPE LPL LRP1 MAOB MAP2 MAPK1 MAPK3 MAPK8 MGA MGAM MGST1 MME MMP1 MMP10 MMP2 MMP9 MOGAT2 MPO MS4A1 MT2A MTNR1B MYC NCF1 NFAT5 NFE2L2 NFKB1 NFKBIA NOS2 NOS3 NR1I2 NR1I3 NR3C1 NR3C2 NRF1 ODC1 OGG1 OLR1 PARP1 PCK1 PCYT1A PDHX PDX1 PFKM PGD PKLR PLA2G4A PLB1 PLG PLK1 PLSCR1 POLB POLK POMC PON1 PPARA PPARG PPARGC1A PPARGC1B PPP3CA PRDX5 PRKAA2 PRKACA PRKCA PRKCB PRKCD PRKCE PROC PSMD3 PTEN PTGER3 PTGIS PTGS1 PTGS2 RAC1 RAF1 RB1 RELA REN RENBP RETN RHOA RUNX1T1 RXRA SELE SELP SETD2 SFN SI SLC11A2 SLC22A5 SLC23A1 SLC23A2 SLC26A6 SLC2A1 SLC2A4 SLC6A1 SLPI SMAD1 SMAD3 SMPD2 SOD1 SOD3 SPHK1 SPP1 STAT1 STAT3 STK39 SULT1A1 TAT TEP1 TERF1 TFAM TFF1 TGFA TGFB1 TGM2 TH TIMP1 TLR2 TNC TNF TOP1 TP53 TPO TREH TXNRD1 TYR TYRP1 UCHL1 UCP2 VCAM1 VCP VEGFA XBP1 XDH
